Paper: PMC4028830
Source: Rummagene, which extracts columns of genes from supplementary tables. Genes are given as human symbols even where the study used another organism, and not in the table's order.

Column: v1.xml-TABLE_1-Gene
Genes (27): ATF1, BCL2, BMPR1B, BRCA1, CD86, CDON, ESR1, GABRA1, GTF2H1, HOXB5, IFI30, IL1A, INSR, ITGB4, KIF3C, KMT5A, KRAS, LAMB3, MDM4, MYCL, PALLD, PARP1, RAD51, RPA2, RYR3, SYT9, TGFBR1
